Paper: PMC11956263
Source: Rummagene, which extracts columns of genes from supplementary tables. Genes are given as human symbols even where the study used another organism, and not in the table's order.

Column: 13059_2025_3538_MOESM1_ESM.xlsx-Table_S8-Table_S8
Genes (341): KDM4A, SMARCE1, AGO2, MTA1, RXRA, NR2C2, SAFB, RBFOX2, BCL3, RAD51, ZNF24, EWSR1, CBX2, NFATC3, E2F1, TRIP13, NANOG, FOXA1, TAF9B, ESR1, TAL1, CLOCK, MTA3, NR0B1, MCM7, MAFF, AFF1, IKZF1, TBL1XR1, GATA2, SAP30, TBP, U2AF1, ZFP91, ZNF384, GABPA, GATA3, ZHX1, SRSF7, TCF12, BCL11A, CBX3, ELF4, CCAR2, NFIC, ATF4, ARID2, MCM2, ASH2L, PKNOX1, GATAD2B, THAP1, MBD2, HDAC6, RUNX3, ZNF184, MEIS2, GABPB1, HDAC3, IRF2, NCOA2, SAFB2, MAX, TCF7L2, RLF, CBFA2T2, KDM4B, SMAD2, STAT1, E4F1, IKZF2, MYBL2, RFX1, BHLHE40, HDAC2, ZNF207, KDM1A, NCOA6, ARID3A, RBM15, ZNF407, TAF7, CBX1, TBX3, NCOA4, BRCA1, DACH1, CBX5, STAT3, FOSL2, MYC, ZNF687, EP300, KAT2B, CTBP1, SMAD5, E2F7, MEF2C, ARID1B, HMBOX1, HNRNPLL, IRF5, MYNN, ZEB2, POU2F2, ZNF444, POLR2A, MITF, XRCC3, SKI, ZNF8, RNF2, ZBED1, GATA4, DPF2, KAT8, GATAD2A, E2F4, FUS, ELK1, PHF20, ZNF274, JUN, CREBBP, MEF2B, RUNX1, LCORL, AGO1, POLR2G, MEF2A, HNF4G, CUX1, CDC5L, E2F6, SRSF9, TCF7, ZNF280A, HSF1, BRD4, ZNF512B, MCM3, COPS2, RBM25, HNF4A, TF, NFXL1, STAT5A, HNRNPK, CC2D1A, ZNF263, MLLT1, NFE2L2, SMARCC2, MTA2, FIP1L1, ZBTB11, ATF3, MGA, ZBTB7B, IRF1, CTCF, RELB, SKIL, ZNF639, PAX8, SMARCB1, SREBF1, NRF1, CBFA2T3, IRF3, FOSL1, ZNF217, TRIM22, RBM39, TAF15, HNF1A, FOXA2, NR2C1, CREB3L1, ZNF579, PLRG1, NFRKB, EED, MCM5, TAF1, RAD21, SUPT20H, PRDM10, ZNF830, ZBTB1, ZNF574, RBM14, NEUROD1, NR3C1, EMSY, TBX21, U2AF2, MNT, DNMT1, E2F8, MYB, PHF21A, USF1, ZSCAN29, NFE2, FOXP1, NUFIP1, THRA, SOX13, PCBP2, CBX8, FOXM1, NFATC1, HNRNPH1, HNRNPL, ZKSCAN1, JUNB, L3MBTL2, WRNIP1, IRF4, RB1, REST, RBM22, UBTF, EP400, SOX6, RFX5, CREB1, NCOR1, ZBTB5, CREM, SNRNP70, NBN, ZNF507, ZFX, SP1, ESRRA, NR2F1, ZEB1, ZBTB8A, HES1, ZZZ3, GATA1, ZMYM3, ASH1L, YY1, ELF1, KDM5A, RBM34, PTBP1, SIN3A, RBBP5, PBX3, ETV6, GMEB1, ETV4, NR2F2, NR2F6, BATF, SIRT6, ZMIZ1, PAX5, CEBPB, KLF5, EGR1, DEAF1, ZNF143, PML, KLF16, TRIM28, SMARCA5, KAT2A, KDM5B, MAFK, NFYB, XRCC5, PYGO2, SUZ12, SRF, HDAC1, ZNF282, EBF1, LEF1, NCOA1, HCFC1, ATM, SREBF2, USF2, SIN3B, ETS1, TRIM24, NFYA, SETDB1, EHMT2, SIX5, PRPF4, HNRNPUL1, FOXK2, CHD1, BACH1, BCOR, RCOR1, ARNT, NCOA3, CHD7, FOS, TFAP4, EZH2, CBFB, ATF2, RBM17, SPI1, ZNF318, ZBTB33, TEAD4, MIER1, BRD9, PHB2, NFIB, CHAMP1, ARHGAP35, ZBTB7A, JUND, ZNF592, CHD4, STAT2, PCBP1, ZHX2, ZNF316, SMAD1, ATF7, BMI1, SMARCA4, PHF8, ZBTB2, NSD2, SMC3, MXI1, ZBTB40, SIX4, SRSF4
